Paper: PMC6366983
Source: Rummagene, which extracts columns of genes from supplementary tables. Genes are given as human symbols even where the study used another organism, and not in the table's order.

Column: aging-11-101749.nxml--Gene_Symbol
Caption: cases (10%), mutation in 1 case (0.3%), and multiple alterations in 19 cases (5%) (**Table 1**)  The type and frequency of RBM8A neighbor gene alterations in hepatocellular carcinoma (cBioPortal)RBM8ACPSF1NUP133NUP85POLR2KRPL30RPL7RPL8RPS20RPS27SF3B4SMG5SMG7SNRPETPR
Genes (15): POLR2K, CPSF1, RPL30, SMG5, SNRPE, RPS27, RBM8A, SF3B4, RPL8, RPL7, NUP133, RPS20, NUP85, SMG7, TPR
